Paper: PMC6599894
Source: Rummagene, which extracts columns of genes from supplementary tables. Genes are given as human symbols even where the study used another organism, and not in the table's order.

Column: jir-12-167.nxml--Gene
Caption: SYBR Green dye detection protocol. The primers designed by Gene Runner and listed in **Table 1**  Primers used in this studyGapdhCXCL1CXCL2CXCL3CXCL4CXCL6CXCL7CXCL9CXCL10CXCL11CXCL12CXCL13CXCL14CXCL16CXCL17
Genes (14): CXCL1 CXCL10 CXCL11 CXCL12 CXCL13 CXCL14 CXCL16 CXCL17 CXCL2 CXCL3 CXCL6 CXCL9 PF4 PPBP
